Gene lists read by software from the paper's tables and supplementary files (Rummagene). Names were converted to human gene symbols, whatever the organism studied; row order is not kept.

Genes (6): C4A C2 C6 C3 C5 C7
Column: polymers-17-02667.nxml-Table_2-Specimen

Paper: PMC12526717
